Source: Rummagene, which extracts columns of genes from supplementary tables. Genes are given as human symbols even where the study used another organism, and not in the table's order.

Genes (37): AKR1B1, CHRM2, PTGS1, MYC, ADRB2, CDKN1A, CASP8, AR, PPARD, KDR, PPARG, DPEP1, CASP9, BCL2, PTGS2, PRKCA, IL1B, PON1, SLC6A4, DPP4, ESR1, DRD1, PRKCD, NOS2, FASN, F7, PRSS1, PGR, CDK1, CCNB1, ESR2, BAX, JUN, PCNA, NCOA2, TP53, CASP3
Column: 12906_2022_Article_3662.nxml--Gene_Symbol
Caption: affinity between the protein and the ligand. The docking details are shown in Table **3**  The molecular docking detailsPTGS2TP53MYCCASP3CASP8JUN

Genes (6): CASP8, TP53, PTGS2, JUN, MYC, CASP3
Column: 12906_2022_Article_3662.nxml--Target
Caption: affinity between the protein and the ligand. The docking details are shown in Table **3**  The molecular docking detailsPTGS2TP53MYCCASP3CASP8JUN

Genes (56): AKR1B1, PGR, KDR, PTGS2, JUN, AR, NCOA2, ADRA1A, PCNA, NOS2, SLC6A4, BCL2, PRKCD, KCNH2, CDKN1A, MAP2, CHRM1, TNFAIP6, SCN5A, PRKCE, PKIA, IL1B, GABRA1, CAMKMT, F7, CASP8, PON1, CHEK1, DPP4, HSP90AB1, PRKCA, ADRB2, DPEP1, OPRM1, EIF6, ADRA1B, CASP9, CHRM4, FASN, PPARG, CHRNA2, CHRM3, PTGS1, PRSS1, CDK1, PPARD, ESR2, CASP3, DRD1, TP53, CCNB1, CHRM2, MYC, BAX, ESR1, KLF7
Column: 12906_2022_3662_MOESM3_ESM.docx-0-Prediction_of_Targets_of_Dahuang_3
Caption: these active compounds of rhubarb, and they were regarded as potential targets (Supplementary Table **1**)  Additional file 3

Paper: PMC9356435
